Paper: PMC10081415
Gene lists read by software from the paper's tables and supplementary files (Rummagene). Names were converted to human gene symbols, whatever the organism studied; row order is not kept.

Column: nihpp-2023.03.27.23286844v1.nxml--Gene
Genes (5): C11orf58, CCDC6, CHUK, SCAI, TAOK3
